Paper: PMC2684144
Gene lists read by software from the paper's tables and supplementary files (Rummagene). Names were converted to human gene symbols, whatever the organism studied; row order is not kept.

Column: ebo-03-59.nxml--Gene
Caption: The 44 genes (18 nDNA, 11 tRNA, and 15 other mtDNA; see **Table 1**)  Genes included for analysis from the data set of Bininda-Emonds et al. (2007) and relevant statistics. “Taxon coverage” refers to the number of orders listed in Wilson and Reeder (1993) (with Artiodactyla and Cetacea combined into Cetartiodactyla, and Insectivora split into Afrosoricida and Eulipotyphla) for which sequences were available. Gene names are standardized according to the Human Genome Nomenclature Committee names (Wain et al. 2002)MT-ATP6MT-ATP8MT-CO1MT-CO2MT-CO3MT-CYBMT-ND1MT-ND2MT-ND3MT-ND4MT-ND4LMT-ND5MT-ND6MT-RNR1MT-RNR2ADORA3ADRB2APOBAPPATP7ABDNFBMI1BRCA1CNR1CREMEDG1GHRPLCB4PNOCRAG2RBP3TYRVWFMT-TR (tRNA-ARG)MT-TC (tRNA-CYS)MT-TQ (tRNA-GLN)MT-TE (tRNA-GLU)MT-TH (tRNA-HIS)MT-TK (tRNA-LYS)MT-TM (tRNA-MET)MT-TF (tRNA-PHE)MT-TP (tRNA-PRO)MT-TT (tRNA-THR)MT-TV (tRNA-VAL)
Genes (30): ADORA3, ADRB2, APOB, APP, ATP7A, BDNF, BMI1, BRCA1, CNR1, CREM, GHR, MT-ATP6, MT-ATP8, MT-CO1, MT-CO2, MT-CO3, MT-CYB, MT-ND1, MT-ND2, MT-ND3, MT-ND4, MT-ND4L, MT-ND5, MT-ND6, PLCB4, PNOC, RAG2, RBP3, TYR, VWF
